Source: Rummagene, which extracts columns of genes from supplementary tables. Genes are given as human symbols even where the study used another organism, and not in the table's order.

Genes (10): FSHR GAPDH HTR5A LPAR3 NPY PLCB1 WIF1 WNT11 WNT5A WNT7B
Column: 12864_2022_Article_8374.nxml--Gene_name

Genes (699): ABCB5 ABCG4 ABRA ACE ACOD1 ADA ADAD1 ADAM12 ADAM19 ADAM28 ADAMTS18 ADAMTS20 ADAP1 ADCY1 ADCY8 ADGRE2 ADGRG2 ADRA1A ADRA1D ADRB2 ADSS1 AGBL3 AGR2 AGRN AGTR2 AHCYL1 AJAP1 ALCAM ALPK2 ANGPTL4 ANGPTL5 ANO1 ANO7 ANXA10 AOAH AP1AR AP1S3 APCDD1L APOLD1 APP AQP4 AQP5 ARFGEF3 ARHGAP19 ARHGAP24 ARHGEF38 ARMC12 ASAP1 ASB15 ASB5 ASCL4 ASL ASZ1 ATP1A1 ATP1B1 ATP2C2 ATP6AP1 ATP6V0A4 ATP6V0D2 ATP6V1C2 ATP7B ATP8B1 AVPR1B B3GALT2 B3GNT7 B4GALNT3 BACE2 BAIAP2L1 BARX2 BASP1 BBS5 BCAS1 BEST4 BLVRA BMP3 BMX BNC1 BST1 C1QTNF6 CA12 CAB39L CACFD1 CACNA2D3 CADM1 CADPS2 CAMK2A CAMKK1 CAPN5 CARM1 CASP6 CBFB CBLN1 CBLN2 CCDC170 CCDC177 CCDC69 CCDC80 CCL28 CCN5 CCNJL CD164 CD36 CD83 CDH17 CDH19 CDH20 CDH6 CECR2 CEP57 CEP85 CEP85L CERKL CFH CFI CFTR CGN CHAT CHGB CHRDL2 CHRM2 CHRM3 CHST1 CHST15 CIB2 CLCN1 CLDN10 CLDN3 CLIC6 CLIP1 CLSTN1 CLVS2 CMAS CNGA3 CNKSR2 CNTN2 COL1A2 COL26A1 COL28A1 COL3A1 COL4A3 COLEC10 COQ4 CORIN CPAMD8 CPD CPQ CPT1B CPXM1 CRABP1 CRACR2B CREB3L1 CREB3L2 CRH CRISPLD1 CSF3R CSMD1 CSRNP1 CTHRC1 CTNND2 CTXN1 CXADR CXCL12 CXXC5 CYSLTR2 DACT2 DAPP1 DCLK1 DCSTAMP DDAH1 DENND11 DESI1 DIO2 DMBT1 DNAAF6 DNAJB5 DNAJC6 DOCK10 DRP2 DSCAM DUSP6 DYNLT5 DZIP1L E2F8 EDN3 EFEMP1 EGF ELN EMB ENPP3 ENTPD6 ENTPD8 ERBB4 ERICH6 ESPN ESRRG ETV1 ETV4 EVL EVX2 EYA2 EYA4 F2 F8 FABP5 FAM110C FAM131B FAM167A FAM180A FAM180B FAM184A FAM3B FAM3C FAM3D FASTKD1 FBN1 FBN2 FBXO2 FBXO21 FCGBP FEM1C FER1L6 FEV FFAR4 FGF13 FGF19 FGF3 FKBP1B FKBP6 FMN2 FNDC1 FNDC5 FOXA1 FRMD3 FRY FRZB FSHR FSTL1 FUCA1 FUT9 FZD8 GABRP GABRR3 GALE GALNT12 GALNT3 GALNT4 GALNT5 GALNT7 GALNT8 GATA6 GCC2 GCNT1 GCNT2 GCNT3 GFPT1 GFRA1 GGT7 GIPC2 GLDN GLP2R GMDS GNAZ GNE GNG4 GOLM1 GOLPH3L GP1BA GPC5 GPR155 GPR50 GPT2 GPX2 GREM1 GREM2 GRIK2 GRIN3B GRPR GRTP1 GXYLT2 H6PD HCK HDAC9 HEPACAM2 HID1 HIP1R HNF1B HORMAD1 HPGDS HS3ST5 HSD11B2 HSPA2 HSPB1 HSPH1 HTR1D HTR7 HTRA1 IGF1 IGFN1 IGSF9B IL12RB2 IL15 INKA2 INSRR IRF5 ITGBL1 ITM2B JAKMIP3 KCNE3 KCNH7 KCNJ15 KCNJ2 KCNK17 KCNQ3 KCNT2 KCTD14 KERA KIAA0319 KIF15 KIF26B KLF15 KLHDC7A KLHL34 KNG1 KRT20 KRT222 KSR1 L3HYPDH LAG3 LAMC3 LHCGR LHX8 LIN7A LINGO3 LMNB1 LMO1 LOXL1 LRIT1 LRRC14B LRRC26 LRRC31 LRRC56 LRRC73 LRRC75A LRRC75B LRRIQ4 LSMEM1 LTBP1 LURAP1L LVRN MAB21L1 MAB21L3 MANBA MAP7D2 MAPK4 MAPK8IP1 MARCO MAST4 MATN2 MCTP2 MDH1B MEAK7 MED12L MEF2C MEGF11 MEOX1 MFAP3L MFAP5 MFSD6 MGAT5B MGST2 MLIP MLKL MLLT6 MLPH MMP9 MSANTD1 MSRB3 MSS51 MSTN MSX1 MTCL1 MUC1 MUC16 MUC5AC MUSTN1 MYBPC3 MYO18B MYO5C MYOC MYOM2 MYRFL NAALADL2 NADK NAGA NALCN NANS NCAM2 NCF2 NCMAP NDRG3 NEXN NME7 NMRK2 NOS1AP NOXA1 NPM3 NQO1 NR5A2 NRAP NRG4 NSD2 NT5C1A NT5DC3 NT5DC4 NUDT9 OCLN OGFOD3 OGN OLFM4 OLFML1 OMD OSGIN1 OSTN OTOP2 OTOP3 OTOR OVOL2 PACSIN1 PAFAH2 PAM PAPSS2 PAQR9 PARVB PCBP3 PCDH17 PCP4 PCSK9 PDE4B PDE5A PDGFRL PDIA5 PDK4 PDLIM5 PDPN PDXDC1 PGAP6 PGM3 PGR PHACTR3 PHETA1 PHEX PHLDA2 PHTF2 PI15 PI16 PIGR PIP5K1B PITX3 PIWIL1 PKHD1 PLA2G12A PLCB1 PLEK PLEKHH1 PLIN1 PLP1 PMAIP1 POF1B POPDC2 POU2AF3 PPARGC1A PPAT PPEF1 PPEF2 PPIF PPM1E PPM1H PPP1R16B PPP1R3B PPP2R3B PRAM1 PRIMA1 PRKCQ PRKG1 PRKN PRMT8 PROK2 PROM1 PROX1 PRTFDC1 PTGFR PTGFRN PTH1R QSOX1 RAB20 RAB33A RAB3IP RANBP3L RAP1GAP2 RASD1 RASEF RASL11A RBM38 RBM47 RGS16 RGS20 RHAG RHBDL3 RHPN2 RIMBP2 RIMS2 RNF150 ROBO2 ROCK2 ROS1 RPL3L RPS6KL1 RPUSD1 RRBP1 RSPO2 RXRG SAA2 SACK1F SARDH SARM1 SCNN1A SCRN1 SDC3 SDSL SELENOP SERPIND1 SERPINF1 SERPINF2 SERPING1 SFRP2 SFRP5 SGIP1 SGK2 SGSM3 SH2B2 SH3BGRL2 SH3YL1 SHROOM3 SHTN1 SIDT1 SIGIRR SIK1 SINHCAF SLA SLC12A2 SLC12A8 SLC13A2 SLC16A12 SLC17A9 SLC1A4 SLC22A15 SLC24A4 SLC25A21 SLC25A48 SLC26A4 SLC26A9 SLC2A9 SLC32A1 SLC34A2 SLC35A3 SLC35F5 SLC37A1 SLC39A11 SLC39A4 SLC39A8 SLC43A2 SLC45A3 SLC4A9 SLC60A1 SLC6A14 SLCO5A1 SLITRK3 SLITRK4 SMIM14 SMOC2 SMPDL3A SMTNL2 SNTB1 SORCS3 SOX10 SOX9 SPARC SPARCL1 SPATA18 SPDEF SPEG SPINT1 SPOCK3 SPON1 SPRR2G SRD5A2 SRF SRGN SRPX ST14 ST6GALNAC1 ST6GALNAC2 STAP2 STARD10 STEAP3 STK39 STOX1 STX19 STXBP4 STXBP6 STYK1 SUCNR1 SULT2B1 SV2C SYK SYNPO2 SYT8 SYTL5 TANC2 TC2N TDRD1 TDRD6 TEKT5 TENM4 TESK1 TEX12 TEX14 TF TIMP4 TLCD4 TLR3 TLR7 TMC3 TMC5 TMCC3 TMED3 TMEM200A TMEM213 TMEM248 TMEM25 TMEM59 TMEM71 TMEM8B TMPRSS13 TMPRSS2 TNFAIP3 TNFAIP6 TNFRSF1B TNIP2 TNS4 TNXB TOM1L1 TOX2 TPD52 TPD52L1 TPST1 TRIB1 TRIM54 TRIM55 TRIM66 TRIM67 TRIQK TRPC3 TRPM5 TRPV3 TSPAN1 TSPAN13 TTC39A TTLL7 TVP23A UNC13B UNC13D UNC45B USH1G USP12 USP28 USP44 VCAM1 VDR VEGFC VILL VIPR1 VIPR2 VRTN VSIG10 WDFY4 WDPCP WDR72 WFDC1 WHRN WIF1 WNT11 WNT5A WNT7B WNT9A YWHAG ZC2HC1C ZNF385D ZYX
Column: 12864_2022_8374_MOESM3_ESM.xlsx-Table_S2-external_genitalia-Table_S2_The_differentially_expressed_genes_in_external_genitalia_between_NEGG_and_AEGG
Caption: 2016 were down-regulated. In the external genitalia, 1005 DEGs were identified, and of them **3**  Additional file 3: Table S2. The differentially expressed genes in pituitary glandbetween NEGG and AEGG

Paper: PMC8848681
